Gene lists read by software from the paper's tables and supplementary files (Rummagene). Names were converted to human gene symbols, whatever the organism studied; row order is not kept.

Genes (11): LRRK2 PRKN SNCA CHCHD2 PARK7 VPS35 PINK1 PLA2G6 ATP13A2 VPS13C FBXO7
Column: ijms-25-04187.nxml-Table_2-Gene

Genes (12): LSAMP CNTNAP2 DLG2 DAB1 VPS13B RIT2 PRKN OXR1 WWOX NRXN3 SOX5 RBFOX1
Column: ijms-25-04187.nxml-Table_3-Gene

Paper: PMC11050701
